Source: Rummagene, which extracts columns of genes from supplementary tables. Genes are given as human symbols even where the study used another organism, and not in the table's order.

Genes (441): GTF2A2, ZHX1, IRF3, SCRT2, SOX13, MTA2, GATAD2B, ZNF488, NFIC, SAP130, KLF13, NR4A1, NR3C1, ZBTB33, E2F4, JUNB, ATF3, GLI4, PAX5, PPARGC1A, FOXA2, GLIS2, NFIL3, BRF1, ZFP37, PRDM10, NBN, YY1, SCRT1, STAT1, ZNF639, ZNF644, UBTF, BCL11B, ZC3H11A, NFATC1, GATA1, ZBTB1, TFAP4, EMSY, HDAC2, KDM6A, MYC, CTBP1, ZNF800, HDAC6, TAF7, GTF2E2, KLF16, EP300, ZNF641, PBX2, GTF2B, ZNF335, ZNF518A, ZNF83, ZMYM3, SIRT6, GATA4, EZH2, CBX2, CEBPB, ZKSCAN1, ZNF16, JUND, GTF3C2, ZNF511, ARNT, DRAP1, ZEB2, ZNF610, ZNF600, MTA3, SREBF2, SIN3A, PATZ1, ZNF697, BCLAF1, ZNF623, IRF9, FOXM1, TFDP1, ZEB1, CUX1, THRB, ZBTB26, DNMT1, GMEB2, CAVIN1, ZNF202, HINFP, RARA, TARDBP, ZNF501, ZNF652, KLF7, E2F5, CHD1, TEAD3, RCOR2, ZFP2, CBFB, TCF3, ZNF664, ZSCAN29, SUZ12, FOXK2, HNF4G, ZNF207, ESR1, ETV1, PBX3, PTTG1, ZNF547, SIN3B, MAX, RBBP5, ZNF18, HBP1, BDP1, MXI1, OSR2, TAF1, ZNF239, IRF4, ZNF101, RFXANK, BRF2, ZNF280D, ZNF138, EHMT2, GABPA, ZNF707, ZNF175, ADNP, GTF2F1, E2F1, ZNF558, SMARCB1, NFE2L1, BATF, ZNF512, ZNF366, ZNF438, ELF3, MAFG, MAZ, BMI1, CBX8, RERE, SMAD2, PRDM12, RAD51, MYB, TFE3, ETS2, KDM4B, MEF2D, ILK, FOXA1, STAT5A, CHD4, CHAMP1, ZBTB49, NFYA, TRIM22, ETV4, DIDO1, NSD2, PKNOX1, NFYB, ZNF382, ZBTB8A, DROSHA, KLF11, KAT8, CREB1, POLR2H, HDAC8, DDX20, ZXDB, ZNF362, NCOR1, CBX5, HDAC1, USF1, BCOR, KLF8, SLC30A9, ZNF274, GATAD2A, IRF2, ZNF654, SREBF1, BHLHE40, SP7, NRF1, NR2C2, ZNF2, THAP11, NCOA1, NFYC, ARID3A, HSF1, ELF1, ZGPAT, ZNF414, THAP1, HHEX, STAT2, CTCF, ZMIZ1, SP3, RAD21, SSRP1, TEAD4, NR2F1, EGR1, KMT2B, SUPT20H, CEBPA, ATF1, ZNF318, CREB3, SRF, SMC3, KLF9, WRNIP1, HNF1A, LEF1, KAT2A, TBX21, SMARCA5, GATA2, MAFK, MIER1, TAL1, HMG20A, TBX3, BCL11A, ZBTB7A, HMBOX1, PML, RUNX3, THRAP3, SAP30, ZNF680, HDGF, ZNF121, YBX1, NFE2, RFX1, ZKSCAN8, DMAP1, SP1, CCNT2, ZNF407, ZNF143, FOXA3, SP5, MYBL2, MITF, RNF2, GFI1B, ZNF24, ZNF740, POLR2A, HLF, MCM5, TEAD2, XRCC4, ZNF384, RCOR1, MBD4, ZNF391, ZNF592, MIER3, ZNF197, AEBP2, POU2F2, KDM5B, TCF7L2, ZSCAN9, ELK1, NONO, SPI1, ATF4, FOS, ZFP41, ZZZ3, POLR3G, ZHX2, ZNF48, TRIM28, SETDB1, KLF4, ZNF580, RXRB, HNF4A, SIX4, ETS1, SIX5, ZNF71, MNT, PLRG1, ZNF324, BRCA1, ZNF792, SOX5, ZNF8, FOXJ2, WT1, ZNF264, ZSCAN23, CEBPG, NR2F2, MYNN, CTCFL, GATAD1, MCM3, HIC1, MTA1, MBD2, ZSCAN20, NR2F6, PRDM2, POLR3A, MEF2C, CHD2, CREM, DPF2, INSM2, DNMT3B, BCL3, MEF2A, ZNF140, ETV6, ZNF263, GLIS1, CHD7, HCFC1, EGR2, KDM1A, CBX1, SUPT5H, HES1, SMAD5, IKZF1, HOMEZ, SP2, DEK, ID3, L3MBTL2, ZFX, ZNF354C, ZNF766, TCF12, MAFF, TSHZ1, TGIF2, IKZF2, ZNF146, ZNF341, TRIM24, RFX5, FOSL2, ZNF584, ZNF76, ZBED1, KLF1, ZFP3, OVOL3, EED, CEBPZ, RUNX1, HNRNPLL, TBP, CBX3, MIER2, TEAD1, FOSL1, MLX, ZBTB11, CREB3L1, ZSCAN16, STAT3, COPS2, ZNF837, JUN, MLLT1, ZNF292, ZSCAN5A, MXD4, EBF1, ZNF217, SMARCC2, TBL1XR1, ZFP64, KDM5A, PRDM1, NFRKB, RELA, HMGN3, SMARCC1, PYGO2, IRF1, ZBTB40, SMARCE1, ARID4B, ZNF423, E2F6, ZNF687, USF2, ZNF585B, YBX3, ZNF316, RXRA, GATA3, BACH1, MCM7, REST, TCF7, ELK4, ZNF589, ZFP69B, ATF2, KAT2B, SMARCA4, PHF8, ZNF346, TSC22D4, MIXL1, KLF17, ZNF692, NFE2L2, CEBPD, ZNF394, CDC5L, FEZF1, ESRRA, ZBTB17
Column: LSA-2019-00523_TableS9.xls-TableS9-Annotation_resources

Paper: PMC8321657
